Paper: PMC5757511
Source: Rummagene, which extracts columns of genes from supplementary tables. Genes are given as human symbols even where the study used another organism, and not in the table's order.

Column: v1.xml-Table_One-Processes_in_which_all_genes_are_upregulated
Genes (13): PLAUR, FRZB, FZD5, EVPL, KLF5, ALDH1A2, IHH, F2RL1, CERS3, HHIP, ELF3, ALDH1A1, CA9

Column: v1.xml-Table_One-Unnamed_1
Genes (12): TFCP2L1, SDC1, SLC26A3, SEMA3E, WNT7B, TACSTD2, SERPINB5, PTCH1, SFN, WNT7A, UPK1B, XDH

Column: v1.xml-Table_One-Unnamed_2
Genes (13): FRZB, IHH, PTCH1, ALDH1A2, WNT7B, CA9, TACSTD2, SERPINB5, FZD5, SEMA3E, ALDH1A1, WNT7A, HHIP

Column: v1.xml-Table_One-Unnamed_3
Genes (6): SLC26A3, KLF5, IL17RE, KRT19, CA9, ELF3
